Paper: PMC9887163
Source: Rummagene, which extracts columns of genes from supplementary tables. Genes are given as human symbols even where the study used another organism, and not in the table's order.

Column: fgene-13-1008024.nxml--Traits
Caption: correlation coefficients were determined for all attributes in the control, drought, and heat-stress conditions (**Table3**)  Pearson’s correlation results of grain physical attributes in spring wheat genotypes based on data averaged over the years (2019–2021)GWDroughtHeatGDGRGCGSATGWGYP
Genes (5): GC GNAS GYPB MASTL PAEP
